Paper: PMC12650791
Source: Rummagene, which extracts columns of genes from supplementary tables. Genes are given as human symbols even where the study used another organism, and not in the table's order.

Column: mmc2.xlsx-Orthologs_table_S1-Ortholog_name; mmc2.xlsx-Orthologs_table_S1-ENSG_Ortholog
Genes (46): TXN2, ACOX1, ACADS, DHRS11, DHRS7, ACADL, ACADSB, ACAD8, ACAD10, MSRA, PGD, GLUD2, DHRS2, MSRB1, CBR3, GPX4, ACOXL, RDH8, SCD5, DHRS4L2, PDHA1, IDH1, FAR1, FTH1, GLUD1, CBR1, ACOX2, CDC42, DHRS7B, HSD11B1L, FTMT, MSRB2, SCD, FAR2, HSDL2, DLD, DHRS7C, FTHL17, PDHA2, ACADM, IDH3B, ACAD9, FTL, CAT, DHRS4, HSD11B1
